Paper: PMC10634233
Gene lists read by software from the paper's tables and supplementary files (Rummagene). Names were converted to human gene symbols, whatever the organism studied; row order is not kept.

Column: Table2.docx-0-Gene_Name; Table1.docx-0-Gene_Name
Caption: Click here for additional data file
Genes (5): GAPDH, RPL32, RPL8, RPS13, RPS3
